Paper: PMC12602727
Gene lists read by software from the paper's tables and supplementary files (Rummagene). Names were converted to human gene symbols, whatever the organism studied; row order is not kept.

Column: sj-docx-1-hun-10.1177_18796397251358348.docx-1-ACAA1
Genes (128): ACAA2, ACADM, ACADSB, ACO2, AK1, AK3, AK5, ALDH2, ALDH9A1, APRT, ASS1, ATP5F1A, ATP5F1B, ATP5F1C, ATP5ME, ATP5MG, ATP5MK, ATP5PB, ATP5PD, ATP5PO, ATP6AP1, ATP6V0A1, ATP6V0D1, ATP6V1C1, ATP6V1D, AUH, CISD1, CKMT1A, CLIC1, COX4I1, COX5A, COX5B, COX6B1, COX6C, COX7A2, COXFA4, CTPS1, CYCS, DLST, DNM1L, ECI1, ENO1, ENO2, ENO3, GAD1, GAPDHS, GLUD1, GLUL, GNPNAT1, GOT2, GPD1, HADHA, HADHB, HK1, IDH3B, IMMT, LDHA, LDHB, MCCC1, MCU, MDH1, MDH2, MICOS13, MT-ATP6, MT-CO1, MT-CO2, MT-ND4, MT-ND5, MTX1, NDUFA10, NDUFA13, NDUFA3, NDUFA8, NDUFA9, NDUFAB1, NDUFAF4, NDUFB1, NDUFB10, NDUFB11, NDUFB6, NDUFB7, NDUFB8, NDUFB9, NDUFS2, NDUFS3, NDUFS5, NDUFS7, NDUFV1, NDUFV2, OPA1, PARK7, PC, PDE10A, PDE2A, PDHA1, PDHB, PFKL, PGD, PHB1, PHB2, PHGDH, PKM, PPA2, PRDX1, PRDX2, PURB, PYGM, SDHB, SDHC, SFXN1, SLC25A11, SLC25A12, SLC25A13, SLC25A3, SLC25A4, SLC25A6, SLC3A2, SOD1, SUCLG1, TIMM50, TMA7, TOMM6, UMPS, UQCR10, UQCRC1, UQCRC2, UQCRFS1, VDAC3

Column: sj-docx-1-hun-10.1177_18796397251358348.docx-2-Gene_name
Genes (114): ABI2, ABLIM1, ACTN1, ADAM23, AGAP2, AHCYL1, AKT1S1, ANXA1, AQP4, ARHGAP39, ARHGDIB, ARHGEF2, ARHGEF6, ATP2B1, BSN, CACNG3, CALB1, CALM1, CAMK2A, CAPN2, CAPNS1, CCM2, CDK5, CNTNAP1, COTL1, CRMP1, CTNNB1, CYLD, DBN1, DDAH2, DGKZ, DIRAS2, DLG3, DLGAP4, DPYSL3, DPYSL4, DPYSL5, ELMO2, EPB41L2, EPS8, EZR, FGF12, FLNC, FLOT1, FSCN1, GFAP, GNA11, GNA13, GNAO1, GNB5, GNG7, GNPNAT1, GRIN1, GRIN2B, GSK3A, GSN, GTF2I, ITGB1, ITPK1, ITPR1, LGI3, LRPAP1, MAP1B, MARCKS, MARCKSL1, MLF2, MRAS, MYL6B, MYO1E, NCKAP1, NEFH, NEFL, NES, NGEF, PAK1, PARVA, PDCD10, PDLIM5, PDPK1, PENK, PFN2, PIP4K2C, PIP5K1C, PPFIA3, PPP1R12A, PPP1R9A, PPP3CA, PPP3CB, PRKCB, PRKCE, PRKCG, PRRT2, PSAP, PTPN5, RAP2A, RAPGEF4, RGS20, RHOT1, SERPING1, SLC17A7, SLC32A1, SLC8A1, SRGAP3, SYNPO, SYP, TGM2, TMOD2, TPM1, TWF1, TWF2, UNC13A, VIM, WIPF3, YWHAZ

Column: sj-docx-1-hun-10.1177_18796397251358348.docx-3-Gene_name
Genes (54): ALYREF, BAG3, CMAS, DDX5, DHX9, DNAJA3, ELAVL1, ELAVL2, ERH, FUBP1, HNRNPA0, HNRNPA2B1, HNRNPH1, HNRNPH2, HNRNPH3, HNRNPK, HNRNPL, HNRNPM, HSP90AB1, HSPA1B, HSPA2, HSPA5, HSPB1, HSPB8, ILF2, ILF3, LSM8, LUC7L, NAA15, PRKRA, RBM25, RBM39, RBMX, S100A1, SF3A3, SFPQ, SMNDC1, SNRPD1, SNRPD2, SNRPE, SNRPF, SRRT, SRSF2, SRSF3, SSB, ST13, STIP1, SUMO2, SYNCRIP, TAF15, TARDBP, TPP2, TPR, YBX1

Column: sj-docx-1-hun-10.1177_18796397251358348.docx-4-Gene_name
Genes (45): ACSL1, ACSL4, AKR7A2, ANP32E, ASPH, BANF1, CAMK4, CBR1, CPT1A, CSNK2A2, DGKE, DTNA, FNTA, GPM6B, H1-0, H1-2, H1-5, H2AX, HDAC1, HDLBP, HINT1, HMGA1, HMGB1, HMGB2, HPCAL4, LEMD2, LMNB1, LMNB2, NUCKS1, OGT, PPT1, PRKDC, PTMA, RUVBL1, S100A6, SET, SIRT2, SLC6A17, SV2B, THRAP3, TMX4, TPP1, TRIM28, XRCC6, ZMPSTE24

Column: sj-docx-1-hun-10.1177_18796397251358348.docx-5-Gene_name
Genes (43): AIMP1, ATXN2L, BTF3L4, CARS1, DKC1, EEF1A1, EEF1G, EEF2, EIF3A, EIF3J, EIF3L, EIF4A1, EPRS1, FRRS1L, G3BP1, GNL1, MRPL1, NACA, NUDT4, PGRMC2, PLEC, RPL11, RPL13, RPL15, RPL17, RPL19, RPL21, RPL27, RPL32, RPL4, RPL8, RPL9, RPLP2, RPN2, RPS27, RPS3, RPS4X, RPS7, RPS8, SLC25A5, SPCS3, SRP9, VARS1

Column: sj-docx-1-hun-10.1177_18796397251358348.docx-6-Gene_name
Genes (33): ARF1, ARL2, CAPZA1, CAPZB, CETN2, CLIP2, KIF2A, KIF5A, LMAN1, LMAN2, MAPRE1, MYO1C, NAPB, NDEL1, NFASC, NSF, OSBPL1A, PCLO, PPP2R1A, RAB33B, RAB39B, RAB3A, RAB3C, RAB3D, RPH3A, SPTAN1, STX1A, STX1B, TUBB2A, TUBB8, WDR1, YBX3, YWHAG

Column: sj-docx-1-hun-10.1177_18796397251358348.docx-7-Gene_name
Genes (33): ACTR3B, AMPH, AP1G1, AP2A1, AP2M1, AP2S1, AP3B2, AP3M2, ARPC2, ARPC3, ARPC5L, ASAP2, CC2D1A, CHMP5, CLTA, CLTB, CLTC, CORO1A, EHD1, EHD3, HIP1, HIP1R, NECAP2, PACSIN1, PACSIN2, RDX, SCARB2, STAM2, SYNJ1, SYT1, SYT2, TFRC, VPS28

Column: sj-docx-1-hun-10.1177_18796397251358348.docx-8-Gene_name
Genes (35): ACAN, ACLY, ANXA2, ARMC8, ASAH1, B2M, BCAN, C1QB, C1QC, CALR, CANX, CST3, CSTB, CYB5R3, DBNL, FABP5, GANAB, HSP90B1, KTN1, MOGS, MT2A, NTM, OPCML, ORM1, PDIA3, PPIB, PRDX6, PYGB, RCN1, SCG2, SERPINH1, THY1, TNC, TRIM3, WFS1

Column: sj-docx-1-hun-10.1177_18796397251358348.docx-9-Gene_name
Genes (16): COPS3, CUL2, FBXO2, HMGN1, OTUB1, PSMC4, PSMD14, PSMD6, PSMD7, RPS27A, UBA1, UBE2K, UBL4A, UBXN1, USP10, USP46

Column: sj-docx-1-hun-10.1177_18796397251358348.docx-10-Gene_name
Genes (15): ATP8A1, CD47, DNAJC13, GAA, KCNAB2, KCND2, LAMTOR1, MOSPD2, PGRMC1, PRCP, SIRPA, SLC44A2, SNAP25, SYNGR1, SYT12

Column: sj-docx-1-hun-10.1177_18796397251358348.docx-11-Gene_name
Genes (10): ACACA, GABARAPL1, GABRA1, GABRB1, MAP1LC3A, NPTN, PRKAG1, PTPRN2, SQSTM1, VAC14
